Paper: PMC9949109
Source: Rummagene, which extracts columns of genes from supplementary tables. Genes are given as human symbols even where the study used another organism, and not in the table's order.

Column: media-2.xlsx-Table_S3-Unnamed_2
Caption: 4,504 unique adducts for the SF probe and 181 unique adducts for OSF probe (**Tables S1**)
Genes (338): RANGAP1, RAB7A, AHCY, LDHB, MSN, SFXN1, PTBP1, RPL11, NASP, CCT7, DPYSL3, PITPNB, XRN2, HSP90AB1, TSN, GAPDH, C1QBP, MCM4, SLC25A5, PTRH2, PRDX4, HSPA4, CPNE3, PABPC4, CAPRIN1, YWHAE, PGK1, DPYSL2, SNRNP200, NANS, MCM5, PRPS1, CCT5, GOT1, PSMA3, TPM3, TAGLN2, ACTN4, PYGL, HADHB, RAD23B, HDHD5, MAPK1, EIF3E, RACK1, PSMC6, CBX3, EIF4A1, PHB1, FASN, SLC25A10, TARS1, CLTC, HSPH1, GOT2, MTREX, WDR1, HSP90B1, SLC16A1, RRM1, FUS, PAICS, ANXA5, PSMD3, HSPA8, PITPNA, RNF181, HDLBP, PDIA4, COPB1, SEPTIN7, EZR, COPS4, P4HB, NT5DC1, CANX, PSMD2, FLNB, CCT6A, UBA1, PSMC2, HSD17B4, KPNB1, RO60, CCT8, PSMA7, RPS27, EIF3B, AARS1, SLC3A2, HYOU1, VCP, RBM8A, FDPS, SPTLC2, ILF2, RAB1B, ALDOA, PSMC5, COPB2, KHSRP, LMNB1, SHMT2, YWHAQ, EEF2, STRAP, HSPD1, PLS3, CDC5L, ACLY, FSCN1, ANXA6, YWHAH, MTCH2, USP14, HNRNPD, VCL, IMPDH2, YWHAZ, IQGAP1, IPO5, ENO1, AHSA1, DDX5, RPS12, EEF1G, ATP2A2, EIF3D, VDAC1, MCM7, PSMA5, API5, PSMD1, DYNC1LI1, SDHB, ACO2, EIF3A, SF3B2, RTCB, MAT2B, RBBP7, AKR1B1, DDB1, ANXA11, CALR, TCP1, PDIA6, HNRNPK, PRDX1, TLN1, PARP1, KCTD12, PSMD6, ARHGDIA, ACAT1, PMPCA, HSP90AA1, NAA15, ZMPSTE24, AP2S1, CBR1, SCP2, SF3B1, GSTP1, ATP5F1C, PPP5C, YWHAG, FUBP1, FUBP3, CSE1L, ALDH9A1, EPRS1, TXN, PLIN3, FLNA, NAMPT, DDX17, GLRX5, SPTAN1, CRYZ, EIF4A3, VDAC3, PITRM1, ETFB, HMOX2, HSPA5, PABPC1, PUF60, VDAC2, DCTN2, TRAP1, EIF4G1, SMC3, SF3A1, LBR, NARS1, BCAP31, MCM2, GART, NUDT21, ATP6V1A, NDUFS1, TKT, PPP2R1A, MOGS, SRPRB, ATP5PD, VIM, PRDX3, UQCRC1, TPI1, TPR, TNPO1, AMOT, PSMA6, PPIF, TIMM44, EEF1A2, IGF2BP1, ARCN1, FARSB, CCT2, PCNA, YARS1, DIS3, FKBP4, SPTBN1, HSPA9, CLTA, TXNL1, ATIC, PPAT, DBN1, PSMD11, PHGDH, CAPZA1, PRPSAP2, MDH2, EIF3L, LAP3, UCHL1, SF3B3, CSDE1, PGAM5, RUVBL2, HNRNPA3, IDH1, TUFM, YWHAB, RPSA, WARS1, GMPS, ETFA, MCM6, PDCD6IP, PACSIN2, DNAJA1, RUVBL1, HSD17B10, MDH1, SLC25A3, HADHA, RPN1, ERP29, PSMC4, CKAP4, IARS2, NIPSNAP3A, ATP5F1A, CCT4, PAFAH1B1, CHORDC1, SDHA, LMNB2, OAT, ATP5PO, NDUFC2, PRKAR2A, XRCC6, VAPB, CS, DLD, HNRNPL, AIP, PGAM1, PNPT1, RPS7, ATP5F1B, LDHA, IMMT, SEC23A, HNRNPM, MAPRE1, FAM50A, RARS1, RBBP4, U2SURP, GANAB, PDIA3, GDI2, HNRNPAB, NPEPPS, PSAT1, PPP1CA, COPA, AIFM1, NDUFA5, SMC2, GSTO1, CLIC1, CDC37, GSR, ILF3, DHX9, HARS1, TCERG1, CCT3, MYH10, UQCRC2, STIP1, RPA1, FH, CBS, HNRNPDL, ATP5PB, CAND1, RCC1, XPO1, SND1, DARS1, QKI, XRCC5, NONO, RPS3, IARS1, PKM, TALDO1, LRPPRC
